Paper: PMC3693401
Gene lists read by software from the paper's tables and supplementary files (Rummagene). Names were converted to human gene symbols, whatever the organism studied; row order is not kept.

Column: tp201326a.nxml--Gene; tp201326x1.xls-Sheet1-Gene
Caption: LEP and CNR1 were examined using the Broad Institute Tagger software55 to select markers (**Table 2**)  Association of genetic variants in energy balance pathways with AIWGFTOMC4RLEPCNR1FAAH
Genes (5): CNR1 FAAH FTO LEP MC4R
